Paper: PMC7825356 (part 1 of 7)
Source: Rummagene, which extracts columns of genes from supplementary tables. Genes are given as human symbols even where the study used another organism, and not in the table's order.

Column: BMRI2021-8844261.nxml--Hub_gene
Caption: 7(a)), and the detailed information of these top 10 hub genes are shown in **Table 6**  Identification of hub genes in PPI networkAKT1MAPK8CREB1ARCD34MDM2SOCS3TFRCSREBF1NCOA1
Genes (10): AKT1 MDM2 TFRC SOCS3 AR CD34 MAPK8 CREB1 NCOA1 SREBF1

Column: 8844261.f3.docx-0-TargetScan_prediction_result
Caption: Supplementary 3 Table S2: prediction results for hsa-miR-4443  Click here for additional data file
Genes (41): IL1RN LMX1B ISCA2 GINM1 PFKFB3 PRY IMMP2L SACK1F CFAP61 COX6B2 NCOA1 NFIC ZNF488 B3GALT5 MOB3C TEX35 MOGAT3 PRSS33 CD274 H6PD PTPN7 TMEM95 MOB3A PRY2 LZTR1 SHISA6 TIMP2 KRTAP4-12 GBA2 RPP25 APOBEC3C F2RL2 AGPAT4 HIF3A PRRG3 SLC30A2 CD209 ACBD7 LYPLA2 CLEC4M TMEM154

Column: 8844261.f3.docx-0-miRWalk_prediction_resul
Caption: Supplementary 3 Table S2: prediction results for hsa-miR-4443  Click here for additional data file
Genes (51): PCDHB10 PCDHB16 PCDHGB7 PCDHGA2 PCDHB9 PCDHA9 PCDHA2 PCDHB11 PCDHGA10 PCDHGA5 PCDHA1 PCDHGA4 PCDHAC1 PCDHA5 PCDHGB1 PCDHGB2 SLC25A2 PCDHA6 PCDHGA6 PCDHB14 PCDHB6 PCDHGC3 PCDHAC2 PCDHB3 PCDHGB5 PCDHGB4 PCDHGA8 TAF7 PCDHB5 PCDHA8 PCDHA11 PCDHGA7 PCDHA10 PCDHGB3 PCDHB4 PCDHB13 PCDHB2 PCDHA12 PCDHGA9 PCDHA13 PCDHGA11 PCDHA4 PCDHGA1 PCDHGA3 ZMAT2 PCDHA7 PCDHB12 PCDHGA12 PCDHB7 PCDHB8 PCDHGB6

Column: 8844261.f3.docx-0-miRDB_prediction_result
Caption: Supplementary 3 Table S2: prediction results for hsa-miR-4443  Click here for additional data file
Genes (51): FAM168B CAMK1G GFRAL MOGAT3 PLCL1 MTCL2 GALK1 KRTAP4-12 ST3GAL1 DLEU7 PDE1B PTPRJ S100B EBF3 EIF4G3 SYNJ1 GGCX SCAI DGKB CD209 TRAF4 MOB3A LARP4B CACNA2D4 RFESD LZTR1 CLEC4M SUMF2 MITF KDM2A NCOA2 C1orf74 ADARB2 AFF3 LIX1L IFT80 TNS1 TMEM170A TIMP2 CAMK1D WIPF3 FUBP3 YDJC PIK3C2B NBPF1 RGS7 WLS HEPACAM PDS5A AGPAT4 SPAG17

Column: 8844261.f3.docx-1-METTL7B
Caption: Supplementary 3 Table S2: prediction results for hsa-miR-4443  Click here for additional data file
Genes (47): AGFG2 LDB1 SATL1 EIF2B3 TRAPPC2 IFI6 TMEM100 EBF3 CD300LF CITED4 RIPK3 CCL22 PVRIG MITF SLA2 CDK2AP1 FAM194C KRTAP4-2 NUPR1 RBM48 AFF3 KRTAP4-4 KLLN RAB15 CFAP92 IRF3 VSTM5 TMEM214 LRRC3 SHISA7 CACNG3 NR6A1 CSF3 FBXL18 KCNIP3 CCDC38 PRRT1 NOVA2 THY1 FER1L6 SIRPB2 C1orf74 NEU3 HAVCR1 ATP6V0E1 MCAM GPX3

Column: 8844261.f3.docx-1-PCDHGC4
Caption: Supplementary 3 Table S2: prediction results for hsa-miR-4443  Click here for additional data file
Genes (52): NDFIP1 PDGFRB FGF1 PDE6A ABLIM3 SPINK7 ADRB2 SPINK14 HMHB1 DIAPH1 HDAC3 SPINK1 TIGD6 RNF14 ARHGEF37 POU4F3 PLAC8L1 HMGXB3 PCYOX1L CSNK1A1 LARS1 HTR4 PPARGC1B DELE1 C5orf46 SPINK5 AFAP1L1 ARHGAP26 SLC26A2 KCTD16 TCERG1 SH3TC2 FBXO38 PPP2R2B CSF1R GNPDA1 RELL2 NR3C1 PCDHGC5 PCDH12 GRXCR2 GRPEL2 DPYSL3 SH3RF2 ARAP3 JAKMIP2 PRELID2 SPINK9 STK32A GPR151 FCHSD1 PCDH1

Column: 8844261.f3.docx-1-EFHC1
Caption: Supplementary 3 Table S2: prediction results for hsa-miR-4443  Click here for additional data file
Genes (52): A1CF AGT KLF6 TSPAN6 PLEC RASSF4 DBR1 TRPC3 GVQW3 ESYT1 UNC80 MCAM WDHD1 MPI HOXA9 CD274 TMEM100 DIPK2B ERLIN2 SYT7 RALGAPA2 ACP3 MUL1 KCNS1 ALX4 NR6A1 NRIP3 B3GALT1 NCOA4 CUL2 HIP1 CAPZB KRT6C AR TSC22D1 TRPC5 NCOA1 EXOG TCF21 RUSC2 NMT2 HIF3A PRSS22 USP51 FER1L6 RELCH XKR4 SCN8A ETNK2 KLHL29 SAMD12 ALX3

Column: 8844261.f3.docx-2-CYB561D1
Caption: Supplementary 3 Table S2: prediction results for hsa-miR-4443  Click here for additional data file
Genes (49): EXOSC6 RNF223 YDJC ZNF469 PGLYRP4 SPATA32 KNDC1 HLA-DPB1 PRR3 PCK1 CA13 DPF2 LHPP BET1L EMP2 GIPC1 MBLAC1 KCNK12 LRRC25 SPP2 CCNP ITGA2B OR11A1 KRT6C KCTD15 SIX5 BCKDK PRSS22 VMA12 EEF2KMT DUSP16 PATE4 ZNRD2 SPC24 SERTM1 CD74 ATG12 LIX1L FGF10 M1AP LETM1 TAPBP DIPK2B CSDC2 PLA2G5 TNNC1 CYP8B1 MUL1 LAPTM5

Column: 8844261.f3.docx-2-SLC6A7
Caption: Supplementary 3 Table S2: prediction results for hsa-miR-4443  Click here for additional data file
Genes (52): MRPL22 SPARC NDST1 CCDC69 TIMD4 SLC36A1 CYFIP2 HAVCR1 NMUR2 LARP1 NIPAL4 KIF4B ADAM19 MFAP3 SLC36A2 SOX30 ITK HAVCR2 TNIP1 TCOF1 GM2A PPP1R2B SLC36A3 GARIN3 SAP30L LSM11 SGCD FAT2 EBF1 THG1L CLINT1 MYOZ3 GLRA1 IRGM DCTN4 FAM114A2 FAXDC2 RNF145 GRIA1 CAMK2A ZNF300 ATOX1 ARSI GEMIN5 CD74 ANXA6 MED7 GALNT10 SYNPO GPX3 SMIM3 CNOT8

Column: 8844261.f3.docx-2-KIF1B
Caption: Supplementary 3 Table S2: prediction results for hsa-miR-4443  Click here for additional data file
Genes (52): CLMN TMEM95 SIRPB1 CNTNAP2 PRY NOVA2 DLL4 RAB11FIP4 NONO GCLM PLPP5 KRT77 LAPTM5 U2SURP PRY2 ARHGAP31 RNF4 LRRC20 PRLR FBXO42 ACVR1B SMARCA5 KBTBD2 LRP6 PPP1R13B GJB2 NTRK2 PAX5 PLXDC1 STX1A NBPF3 VMA12 KCNC4 FKBP1A TACC1 SPATA31H1 NTRK3 PMP22 FAM120A SMO MLLT1 PTPN7 TCHH ZNF597 TIMM10B YBX2 MOB3C ST14 NECTIN4 TMEM26 F2RL2 SNPH

Column: 8844261.f3.docx-3-EXOSC2
Caption: Supplementary 3 Table S2: prediction results for hsa-miR-4443  Click here for additional data file
Genes (48): PML CMA1 DDA1 MFAP3L ADIPOQ PCGF3 STX1A LDHAL6A FKBP1A RGSL1 NOS1 PBOV1 TFRC TINF2 KDM2A GLT1D1 C19orf53 PCSK7 KLF13 CAMK1G PRDX2 SLC30A8 HABP2 SAMD12 ZNF317 TMUB1 RARB TESK1 SOCS3 ETNK2 FAM120C CREB5 CYP2C19 SPRN ARMH3 NOG CHCHD5 SLC25A36 FAS HSPB7 MACROH2A2 VANGL1 PRPS2 TMEM170A SLC25A35 SPAG17 DNAI2 LRRC20

Column: 8844261.f3.docx-3-IL12B
Caption: Supplementary 3 Table S2: prediction results for hsa-miR-4443  Click here for additional data file
Genes (52): GABRA1 TEAD4 DCP1B VWF GAPDH FGF6 SLU7 IFFO1 CCNJL PWWP2A FABP6 NINJ2 TTC1 GABRB2 NCAPD2 PRMT8 ADRA1B KCNA6 TULP3 ITFG2 CD9 DYRK4 SCNN1A CRACR2A FKBP4 ZBED8 PARP11 RAD52 ATP10B CD27 WNK1 CACNA1C GALNT8 TSPAN9 FGF23 TIGAR ANO2 KCNA1 B4GALNT3 NRIP2 AKAP3 FOXM1 TNFRSF1A ADIPOR2 CACNA2D4 WNT5B PLEKHG6 LRTM2 CCND2 RHNO1 VAMP1 ERC1

Column: 8844261.f3.docx-3-ATP6V0E1
Caption: Supplementary 3 Table S2: prediction results for hsa-miR-4443  Click here for additional data file
Genes (52): ZNF540 BTN2A2 NBPF15 NBPF11 SETD5 QRICH1 NBPF9 USP27X RASSF2 PAX3 NBPF20 ZNF488 TBCEL DGKA SMLR1 ERBB4 ZNF251 DAG1 AKT1 GUCY1A2 ZBTB20 RAB12 NBPF12 ATRX ILF3 CREB5 CUX2 FAS SATL1 NT5E H6PD SIRPB2 TESMIN MRPL42 COL23A1 THBS1 ITPRID2 NBPF8 METTL8 TMEM87A SLC25A35 RARB RERG PRRG3 NBPF14 PURB MTM1 GPX3 MFAP3L CHST2 IDI2 AMER2

Column: 8844261.f3.docx-4-NPPC
Caption: Supplementary 3 Table S2: prediction results for hsa-miR-4443  Click here for additional data file
Genes (46): ST14 ALX3 ZDHHC16 SUMF2 GFRAL RAB38 KCNIP1 CLPSL1 CDK12 USP2 NECAB3 STX4 EXOG TTC34 ZNF418 PYDC1 RPL23A CUX2 ATP8B3 KRT6A PLA2G2D IDI2 LYZL6 SH3RF2 ZNF416 ZNF460 TAF11 ARL6 KCNS1 RFLNB RASSF4 ATXN2 ZNF365 MTHFR MPL IDO2 NUCB1 MRNIP CHRNB2 MORN4 GRAPL MFAP4 SYT15 CLDN18 BCL11A TRAF4

Column: 8844261.f3.docx-4-NOP2
Caption: Supplementary 3 Table S2: prediction results for hsa-miR-4443  Click here for additional data file
Genes (51): KLRG1 NECAP1 P3H3 PIANP LRRC23 ACSM4 AICDA NANOG LPCAT3 GNB3 CD163L1 ACRBP ATN1 A2M KLRB1 CD163 CLEC1B RBP5 ZNF705A CLEC2D CDCA3 RIMKLB SLC2A3 M6PR CHD4 CLSTN3 PHC1 PEX5 SLC2A14 PHB2 SPSB2 ING4 A2ML1 PTPN6 NANOGNB FOXJ2 C1R C3AR1 CLEC2A CLEC4E CD4 LAG3 FAM90A1 C1S ENO2 CLEC4C LPAR5 MLF2 PZP DPPA3 C1RL

Column: 8844261.f3.docx-4-RHD
Caption: Supplementary 3 Table S2: prediction results for hsa-miR-4443  Click here for additional data file
Genes (51): ZNF814 SCGB2B2 CUX1 TRIM66 PAX7 DHCR24 NOD1 CHD6 CNTD1 VCAN ANGPT4 COX15 TPRA1 KAT7 ITGA2B TRIM13 BTBD7 LYVE1 RUNDC3B STC1 RIPK3 PCK1 ANGEL1 ZNF320 SPC24 DDX17 STARD4 DZIP3 COX4I1 TYW5 PBOV1 TFRC ZC3H12A SLC30A2 SLTM PRRT1 EEF1AKMT3 PBX1 PCSK5 EDIL3 SYDE1 RNF213 SLC27A4 EEF2KMT ZNF329 CDH24 MAP3K8 USB1 POU2F2 NPPC TGM4

Column: 8844261.f3.docx-5-RASSF2
Caption: Supplementary 3 Table S2: prediction results for hsa-miR-4443  Click here for additional data file
Genes (47): HEPACAM RFESD MYLK3 RABEP2 GCLM LTA PITX2 GJB2 REL ZNF346 SASH3 PDE1B EDDM3B PURB CKMT1B TACR3 FTMT PAX7 FAM168B CLTCL1 DGKA COX4I1 SPATA31H1 NDUFAF2 ATP6V0D2 CIB2 POLR2D ALX4 NSG2 TMEM26 RUNDC3B PYROXD2 GOLM2 KIAA1755 NRIP3 KLHL30 ADAM15 KRTAP17-1 KCTD2 FUBP3 CKMT1A NFASC MAML3 MTMR11 AKT2 TBX6 SLC41A1

Column: 8844261.f3.docx-5-CLEC12B
Caption: Supplementary 3 Table S2: prediction results for hsa-miR-4443  Click here for additional data file
Genes (52): KLRK1 CLEC7A MAGOHB OLR1 KLRC4 PRB2 APOLD1 GPRC5D ART4 ETV6 MGST1 GRIN2B ARHGDIB LMO3 BCL2L14 DERA BORCS5 ERP27 CREBL2 SMCO3 SEC11A H2AJ PRH1 TAS2R10 CA8 WBP11 WDR73 GSG1 GUCY2C SDCBP DUSP16 CLEC9A PRB3 RAB2A EIF2S3B FAM234B STYK1 GPRC5A PTPRO PLBD1 KLRD1 MANSC1 YBX3 ZSCAN2 ATF7IP LRP6 TMEM52B RERG CLEC1A NSMAF EPS8 PRB4

Column: 8844261.f3.docx-5-KCTD15
Caption: Supplementary 3 Table S2: prediction results for hsa-miR-4443  Click here for additional data file
Genes (51): FBXW8 SLC5A5 PMP2 CFLAR DVL3 PYROXD2 WNT2B CRELD1 JUP EXOC6B MINDY4 GLIPR1 BAK1 BIN3 FECH PGLYRP4 GRM4 ERC1 DGKK MAST3 FOSL1 TEX48 HLA-DPB1 CDK2AP1 SHISA6 SYT1 ABCC12 ADAMTS17 NMD3 ACBD7 AK4 PATZ1 PCNT ARL17A PRKAA2 RNF169 HYAL4 DZIP1 FOXP4 TAF11 PRR3 MFN1 INSYN1 ANP32E ZNF765 PSMD8 KRTAP4-4 LRRC8C PRDX2 CDK12 IGFBP5

Column: 8844261.f3.docx-6-DHCR24
Caption: Supplementary 3 Table S2: prediction results for hsa-miR-4443  Click here for additional data file
Genes (49): NHLRC4 TGFA COL23A1 CLCN7 TNR FAM171B DNAJC24 NCOA4 ZNF398 ACP3 CPNE6 CLEC4G KCNQ5 SPN CCDC9B TOMM40 ZNF329 MTM1 ATG9B CNR2 ST8SIA2 SPOCD1 ZNF134 TNS1 SLC7A5 COX18 PPARA HECTD3 HRK GFI1 ZNF33B DZIP1 CNGA2 PIP5K1C ONECUT3 TXNDC2 SCAMP4 RAB36 ELN ZG16 CDK2 SHISAL1 MAP3K8 ANXA9 FSTL4 SMO STK36 DLL4 MPIG6B

Column: 8844261.f3.docx-6-ZNF592
Caption: Supplementary 3 Table S2: prediction results for hsa-miR-4443  Click here for additional data file
Genes (52): MCTP2 TICRR KLHL25 NTRK3 DET1 RGMA IQGAP1 PRC1 IDH2 ANPEP SLC28A1 CRTC3 BLM SLCO3A1 FURIN ALPK3 AGBL1 AEN RLBP1 VPS33B PDE8A PEX11A AKAP13 AP3S2 MAN2A2 UNC45A MFGE8 FES ABHD2 FANCI ARPIN-AP3S2 NR2F2 POLG SEMA4B MESP1 RHCG MRPS11 CHD2 PLIN1 FAM174B MESP2 ARPIN ACAN GDPGP1 ISG20 ZNF774 WDR93 HDDC3 HAPLN3 ZNF710 ST8SIA2 SV2B

Column: 8844261.f3.docx-6-COX18
Caption: Supplementary 3 Table S2: prediction results for hsa-miR-4443  Click here for additional data file
Genes (51): PSG1 COXFA4 FAM194C PIP5K1C MCCC2 RANGAP1 FICD PSG8 SLC46A3 SLC6A11 KLHL20 GLIS3 LTA N4BP3 EXOSC6 MACROH2A2 STK38 ZNF185 MTA2 ECE1 MAPKBP1 RAB2B TMT1B SLC43A2 AKR1C2 DDX6 NUCB1 LYZL6 KIF1A VNN1 RGSL1 PDE1C LRRC15 HHIPL1 PSG4 CTTNBP2NL SLC41A1 GLI3 CLTCL1 SALL2 GAS7 CDH5 PLXNA4 DPP6 PRKCA XPO5 WDR1 NECAB3 ORAI2 USP2 PIP5K1A

Column: 8844261.f3.docx-7-SERPINA6
Caption: Supplementary 3 Table S2: prediction results for hsa-miR-4443  Click here for additional data file
Genes (46): PLET1 TSNARE1 HYI EPN2 NDUFA2 ZNF157 EXOSC5 DOLPP1 KIF1B TMPRSS4 TBCA DBR1 MIEN1 MS4A4A PIGO P2RX1 VNN1 RCN3 CHID1 KCNC4 LY6K PMP22 ZNF557 SH2D3C PIF1 NBPF3 CDH24 FAM43B TRPC5 FKBP1C ZC3H12A DEFB132 TSPAN13 CBL GPR37L1 DBF4B USP44 TM4SF19 SLC12A3 MIF4GD NCS1 WDR55 HGH1 PAX2 TRPC3 STK35

Column: 8844261.f3.docx-7-ARRDC4
Caption: Supplementary 3 Table S2: prediction results for hsa-miR-4443  Click here for additional data file
Genes (51): LRRK1 CIAO3 PGAP6 ALDH1A3 SOX8 FBXL16 HBA2 MPG METTL26 SELENOS MEF2A RAB11FIP3 WDR24 LRRC28 NME4 PDIA2 PGPEP1L RHBDL1 MCRIP2 OR4F6 WDR90 RGS11 DECR2 LINS1 CAPN15 MRPL28 HBA1 HBZ MSLN RHOT2 RAB40C ADAMTS17 RPUSD1 CERS3 CHTF18 ASB7 WFIKKN1 CHSY1 PCSK6 LYSMD4 TM2D3 STUB1 PRR35 TTC23 JMJD8 FAM234A LUC7L HBQ1 RHBDF1 SYNM LOC102723502

Column: 8844261.f3.docx-7-PSG7
Caption: Supplementary 3 Table S2: prediction results for hsa-miR-4443  Click here for additional data file
Genes (52): SLC6A15 SLC13A5 FRYL RPL23A STRADB HECTD3 IL12RB2 PCDH7 VANGL2 SIX5 ST8SIA2 CPNE6 UNC5B LDHAL6A SREBF1 EXOSC5 IL1RN CKMT1A SLX4 PRKCE CASTOR2 KNDC1 IMMP2L CLCN2 CCDC34 PML BEGAIN CAP2 SLC35C1 MYBPHL TAPBP ZNF737 SLC16A14 XKR5 PTPN3 LTBP2 KRTAP4-2 COL4A3 KCTD2 LETM1 RBM18 NIBAN3 C1QTNF9B NIT2 C5orf63 PIK3CD PAX2 C1orf198 TMEM63C TRIM41 SNX21 OR11A1

Column: 8844261.f3.docx-8-TMED2
Caption: Supplementary 3 Table S2: prediction results for hsa-miR-4443  Click here for additional data file
Genes (51): MRGPRF RGS7 ACSM6 KPRP ZNF90 TNS4 ATP2A2 C2orf66 CAMK2A CERS5 GINS4 TSPAN32 SH2D4A FA2H USP51 TCHH PPP1R13B PBX1 PPP1R3G ENG WDHD1 VMA22 TNFRSF1B PARD6G PDE4B PTPRQ SUSD6 KIF26B KRT8 AP4S1 TMEM119 MAPKBP1 CASTOR1 DNAJC5G PLAAT4 S100A7 COX10 CACNA2D4 GNAT1 FAM180B QRICH1 THTPA NDUFS7 BAK1 FOXP4 NEUROG3 THBS1 PACSIN1 WWTR1 SHISA9 SMPD3

Column: 8844261.f3.docx-8-SSTR5
Caption: Supplementary 3 Table S2: prediction results for hsa-miR-4443  Click here for additional data file
Genes (52): NOXO1 MLST8 GFER FAHD1 NME3 MAPK8IP3 MRPS34 RAB26 TPSAB1 NHERF2 CEMP1 NTHL1 JPT2 TRAF7 RNPS1 CLCN7 UBE2I UNKL TPSD1 TBC1D24 PKD1 AMDHD2 TEDC2 E4F1 C1QTNF8 DNASE1L2 TELO2 CCDC154 CCNF ATP6V0C TPSB2 PGP NUBP2 TPSG1 SYNGR3 IFT140 ECI1 MSRB1 RPS2 BAIAP3 GNPTG CRAMP1 PTX4 ZNF598 TMEM204 IGFALS TSR3 NTN3 TSC2 PDPK1 CACNA1H TBL3

Column: 8844261.f3.docx-8-PARD3B
Caption: Supplementary 3 Table S2: prediction results for hsa-miR-4443  Click here for additional data file
Genes (52): RANBP17 SEC14L2 BCAM BMP8A SCAMP4 NOG CTIF SLC46A1 SOX13 CACNB1 ZIC5 MYO1E BCL11A CREB1 GIT2 FTMT MTUS1 ZER1 SLC7A5 COX10 TIPE3 GALNT10 CENPP ATP6V0D2 REL PEG10 TRABD2B NKAIN1 CKMT1B ZNF557 ZNF829 LDB1 RABEP2 EHD4 POTEM SLC25A48 CHRDL1 GAB2 NFASC STOML2 CLDN18 ATXN7L3 KDM4E PRKAG1 MAPK15 RMI1 ZG16 TRAF1 SLAMF6 ARMH3 HABP2 SYNE3

Column: 8844261.f3.docx-9-AC012215_1
Caption: Supplementary 3 Table S2: prediction results for hsa-miR-4443  Click here for additional data file
Genes (50): FHL3 EIF4EBP1 EVX1 APOBEC3F RAB39A FCRLA ACRV1 ZNF320 FAM180A POLR3D SNX21 ZNF337 CD300LB IKBKG PIK3CD DGCR6 EDIL3 RDH13 KIAA1671 YBX2 HGH1 ATRNL1 STON2 EPHA1 DCDC2B BAX PARP11 STRADB SEM1 NUDT4 TACC1 POLR2H LILRA1 SOD3 KLHL20 RCOR3 MYADM FBXL12 GPR137C VANGL2 FANCD2 LRFN1 FABP1 CALN1 IER3 HYAL4 ZNF251 GTPBP1 TPRA1 PEG10

Column: 8844261.f3.docx-9-KCTD5
Caption: Supplementary 3 Table S2: prediction results for hsa-miR-4443  Click here for additional data file
Genes (52): CRYGD PRSS21 ADAM23 ZDBF2 PPIL3 CMKLR2 SRRM2 PRSS41 EEF1B2 NDUFS1 NIF3L1 METTL21A DYTN ICA1L CPO FLYWCH1 WDR12 CD28 NDUFB3 TMEM237 NBEAL1 HYCC2 TRAK2 FZD7 KLF7 ICOS RAPH1 NRP2 FAM117B FZD5 PARD3B ALS2 PAQR4 CYP20A1 CARF CASP8 STRADB FAM237A CASP10 MPP4 KIAA2012 FLYWCH2 PRSS33 PLEKHM3 PRSS27 INO80D CDK15 CFLAR CATSPERT BMPR2 CREB1 FASTKD2

Column: 8844261.f3.docx-9-ENPP6
Caption: Supplementary 3 Table S2: prediction results for hsa-miR-4443  Click here for additional data file
Genes (52): EXOSC2 ZKSCAN4 SCP2 LEPROTL1 SMPD3 ST3GAL2 TNNC1 FMNL3 ERVH48-1 KCNIP1 LDLR GLP1R MFAP4 CALN1 KCNIP3 SCN1B SHISA9 FAM120C ANAPC16 MEP1A SASH3 GRAPL TULP4 SLC30A8 SERTM1 XKRX RAB38 TNFSF8 CALCR RPL27A TTC9 MLXIP SERPINA6 GRIP2 SOCS3 CHRNB2 KAZN CLEC4G ZBTB39 SPRED2 SARM1 THY1 MEIS3 GJA3 NKD1 FAM43B CSNK1G3 PLET1 NDEL1 AMOT ATP2A2 HSPB7

Column: 8844261.f3.docx-10-SYNJ1
Caption: Supplementary 3 Table S2: prediction results for hsa-miR-4443  Click here for additional data file
Genes (51): BAALC SNX3 ADH5 NDEL1 YPEL4 CD96 NBPF14 MTIF2 LETMD1 XRCC3 EEF1AKMT3 EHD4 ATXN7L3 APOL4 ZMYND10 PRKAA2 AASDHPPT CPNE7 BPIFB4 ZNF562 ACTL7B TOR1AIP2 MOCOS ZNF597 KIF3C TMEM229B PRUNE2 PIANP ZNF185 CAP2 LARP4B PIRT PCDHB11 LRRC38 OR12D3 ZNF880 GALNT10 RNF4 NFE2 ILK PIP5K1A SPATA46 PHPT1 CACNB1 YWHAE ZNF852 PPP1R3D CMTM7 PRODH ZNF324B SLTM

Column: 8844261.f3.docx-10-CRYGA
Caption: Supplementary 3 Table S2: prediction results for hsa-miR-4443  Click here for additional data file
Genes (51): TMEM169 XRCC5 KANSL1L MYL1 MREG CFAP65 PLCD4 PRKAG3 RUFY4 BCS1L BARD1 ERBB4 IKZF2 FN1 CXCR1 ACADL CPS1 VIL1 SLC23A3 CATIP C2orf80 PTH2R VWC2L IGFBP5 ABCA12 CTDSP1 AAMP PECR TMBIM1 PNKD ZNF142 CDK5R2 CYP27A1 MAP2 GPBAR1 TNS1 LANCL1 CXCR2 CRYBA2 FEV SLC11A1 ARPC2 SMARCAL1 STK36 UNC80 TTLL4 PIKFYVE NHEJ1 USP37 IHH WNT10A

Column: 8844261.f3.docx-10-ZFHX4
Caption: Supplementary 3 Table S2: prediction results for hsa-miR-4443  Click here for additional data file
Genes (52): RFLNB TANC1 ACAN HHAT SH3TC2 RBMS2 ING4 SLC12A3 C1QTNF9 ENY2 L3MBTL2 URGCP-MRPS24 KIAA1671 C2orf68 MYH14 ARRDC3 MGST2 LARP1 RNASEH2C CA13 ITSN2 SGSM1 MRPL30 FXN TEAD3 ALDH3B2 RSBN1 DLAT LMX1B PVRIG CYP2C19 EIF2B3 GIPC1 COX6B2 TESPA1 DMTN NDUFC2-KCTD14 SPIB ATG14 NCAPH DGKE GABRA3 IDO2 CYP8B1 KLF13 PRPS2 DGCR8 TRAF7 KRT6A CAPNS1 ZNF365 MFHAS1

Column: 8844261.f3.docx-11-TP53RK
Caption: Supplementary 3 Table S2: prediction results for hsa-miR-4443  Click here for additional data file
Genes (49): EDDM3A RAET1L CCDC121 CCDC120 HOXA9 C3orf70 NFAM1 WDR1 BICDL1 CUL2 RSL1D1 UBL7 RC3H1 SLC22A23 CNR1 EDN2 EFCC1 DTL LTBP2 LRRD1 HR CERS1 TTC38 HOXC12 ZNF517 NKAIN1 APBA3 CCND3 NOD1 PTOV1 MORN5 SLAMF8 KAT7 TEAD3 LDLRAP1 SLC35C1 MCCC2 CACNG1 LIMD1 NMD3 ASPA METTL6 LEMD2 ENPP6 PIPOX CALML5 TNFSF8 ACACB TMEM86B

Column: 8844261.f3.docx-11-CNPPD1
Caption: Supplementary 3 Table S2: prediction results for hsa-miR-4443  Click here for additional data file
Genes (51): FOXI1 OBSL1 WWC1 COL4A3 SGPP2 IRS1 SPDL1 RETREG2 INSYN2B PAX3 CUL3 INHA DES FAM124B CHPF DOCK2 AP1S3 MRPL44 GLB1L LCP2 TMEM198 TUBA4A DNAJB2 SLIT3 ATG9A NUDCD2 SERPINE2 TENM2 GABRG2 KCNIP1 PTPRN STK11IP COL4A4 MOGAT1 ACSL3 RHBDD1 NYAP2 ABCB6 STK16 WDFY1 CCNG1 KCNE4 SCG2 PANK3 MAT2B EPHA4 DNPEP ANKZF1 TM4SF20 DOCK10 AGFG1

Column: 8844261.f3.docx-11-TMC8
Caption: Supplementary 3 Table S2: prediction results for hsa-miR-4443  Click here for additional data file
Genes (50): IRAK1 MED20 GLT1D1 ELP1 ENTPD1 RASA2 UMPS ZNF346 GFOD1 ACER3 MATCAP2 CDV3 EIF2AK3 C2orf66 PGR ZNF714 ARMC5 UBE3B TMEM25 SAMD9 STOX2 EFCAB14 DGKQ ADAM15 TNFSF4 ZCWPW1 SBNO1 M1AP DCUN1D1 ONECUT2 KIAA0930 PCDHB11 PTPN14 SERTAD2 COL5A1 PACSIN1 KIRREL2 ALDOB SMARCC2 FKBP5 PAPPA TTC38 GPR171 KLHL3 DIAPH1 NOS1 OPA1 ADIPOQ TBC1D12 VDR

Column: 8844261.f3.docx-12-COLEC10
Caption: Supplementary 3 Table S2: prediction results for hsa-miR-4443  Click here for additional data file
Genes (48): USB1 NBPF15 TFCP2L1 PWWP3B MYBPHL ZNF696 TECTA DNAAF19 S100A7A TNFSF10 FBXL8 C11orf21 PRSS38 CEACAM16 MINDY4 MAVS PCYT1B RAB11FIP5 CTDSPL CAPNS1 GDNF SAMD10 PRKAG1 TNFSF4 NDUFC2-KCTD14 ZIK1 BICRA SMCP ZNF664 MVB12B CFAP107 ABHD14B TBXA2R SLC5A5 TMEM207 SP7 HIP1 SPATA12 ESYT1 MB SLC26A1 DNAJC9 PAK5 ANP32E ARHGAP44 VGLL2 SYDE1 VAMP7

Column: 8844261.f3.docx-12-KCNMB1
Caption: Supplementary 3 Table S2: prediction results for hsa-miR-4443  Click here for additional data file
Genes (52): FAM153A DRD1 ERGIC1 GPRIN1 BOD1 RNF44 PDLIM7 DDX41 NKX2-5 LMAN2 GRK6 NPM1 MXD3 EIF4E1B ZNF346 HIGD2A CPLX2 FBXW11 DBN1 NEURL1B DUSP1 SH3PXD2B UIMC1 CPEB4 FAM193B RPL26L1 RANBP17 FGF18 CDHR2 CLTB SFXN1 KIAA1191 NSG2 MSX2 CREBRF TLX3 FGFR4 FAF2 SIMC1 NOP16 PRELID1 GABRP HK3 STC2 ARL10 PRR7 DOK3 NSD1 HRH2 UNC5A SLC34A1 TMED9

Column: 8844261.f3.docx-12-PLA2G2D
Caption: Supplementary 3 Table S2: prediction results for hsa-miR-4443  Click here for additional data file
Genes (51): HLA-E MYADM LDLRAD3 SZT2 CCDC9B EVC ABL2 BNC2 ZNF90 MAML3 CNTNAP1 UCK2 NDUFA2 RHOBTB2 ARHGAP32 SCN4A TBR1 EIF4EBP1 STOM GPRASP3 GDF11 PCSK7 GNAO1 THRB PLOD1 S100A7A ATG12 SHISAL1 TRA2B DND1 STPG1 ZNF619 UTP25 DOT1L NUDT4 NHLRC4 ISCA2 SHC3 ANKRD42 CD300LF SEC16B FAM171B TMPRSS4 ZNF776 SH3RF2 TNFSF9 ZDHHC16 BET1L CCER2 TGFB2 EMP2

Column: 8844261.f3.docx-13-MTMR7
Caption: Supplementary 3 Table S2: prediction results for hsa-miR-4443  Click here for additional data file
Genes (50): SRL PLA2G4E UGT3A2 ZNF587 L3MBTL2 PTPRJ NBPF9 PABPC5 P2RY1 MATCAP2 SHOX2 HGSNAT GNPDA1 TGM4 CDH5 FAM171A2 GLIPR1 PI4K2A KBTBD12 ZNF497 KCNE5 KSR2 ATP5MF SLC6A2 B3GNT6 KNTC1 CYP4A11 DDX17 APEX1 LONRF3 IKZF5 PAFAH1B2 SMAP2 COQ10A ZNF782 HLA-E PEX10 KLF7 GPR83 MOGS PCBP4 ZNF764 DLGAP2 LPAR2 LYPD1 ADCK1 KRT77 MBD6 BNIP1 CPN2

Column: 8844261.f3.docx-13-PROP1
Caption: Supplementary 3 Table S2: prediction results for hsa-miR-4443  Click here for additional data file
Genes (51): HUS1B SERPINB9 BTNL9 SERPINB6 SCGB3A1 TBC1D9B ADAMTS2 MAPK9 EXOC2 RASGEF1C RNF130 PHYKPL TRIM52 ZFP2 FAM50B OR2V2 CANX RUFY1 BPHL DUSP22 GFPT2 TRIM41 OR2Y1 LTC4S FOXQ1 N4BP3 NQO2 MRNIP OR4F3 COL23A1 TUBB2B IRF4 GRM6 MGAT1 ZFP62 SLC22A23 ZNF354A TRIM7 ZNF454 FOXF2 PRP4K MGAT4B TUBB2A GMCL2 PSMG4 SERPINB1 BTNL8 MYLK4 MAML1 FLT4 PXDC1

Column: 8844261.f3.docx-13-SLC25A36
Caption: Supplementary 3 Table S2: prediction results for hsa-miR-4443  Click here for additional data file
Genes (51): NF2 TMEM214 PPP1R16B PCBP4 TMED7 MTHFR CDRT4 CARM1 DLGAP1 FBLN1 ASB16 EIF4E2 SLC45A4 SLMAP SEL1L PIANP TRIM67 DIRAS2 SVEP1 HIPK2 SERF2 IQSEC3 ADCK1 PODN KPRP PLEKHG4B PLXNA2 ARL4C FNTB ZNF703 KPNA3 RBM20 YPEL4 NDST1 DEFB132 HTR3E PPM1A VGLL2 RBBP5 SBK1 ZNF134 MMP8 PMM2 SEMA5A TACR3 FMO2 TMEM135 THTPA FHL3 E2F3 CLCN7

Column: 8844261.f3.docx-14-HMGN4
Caption: Supplementary 3 Table S2: prediction results for hsa-miR-4443  Click here for additional data file
Genes (51): C1orf198 EPX PGAP3 MFSD2B EIF4E3 OSGEPL1 TSR2 DGKQ MDM4 GPR75 NBPF10 FBXW8 PSD SERPINF2 AHI1 DDIT4L RGS4 ABHD17A COL21A1 ARK2C ZBTB43 PMP2 TIMM10B SLC6A16 FBLIM1 FOXE3 CREB1 MR1 NAV1 ZNF367 POMGNT1 TMEM204 PDE1C RERG TTC1 S100A14 AMBRA1 ING4 ARHGAP17 UBE3B SCAI ANKRD42 PAX5 LRTOMT LGALS9 EDN1 RBM17 LTC4S LRRC10B UBXN4 CATSPERG

Column: 8844261.f3.docx-14-ECI2
Caption: Supplementary 3 Table S2: prediction results for hsa-miR-4443  Click here for additional data file
Genes (52): CLDN18 A4GNT MSL2 CDYL DSP FOXL2NB MAK TMEM14C CDV3 TXNDC5 SLCO2A1 KY EPHB1 PCCB PPP2R3A AMOTL2 TFAP2A PPP1R3G PAK1IP1 DZIP1L COPB2 FAIM LYRM4 TOPBP1 MRAS SOX14 RYK SSR1 CAGE1 F13A1 BFSP2 DBR1 NCK1 ESYT3 SNRNP48 GCNT2 STAG1 ANAPC13 GCM2 PRR23C NME9 RBP1 PIK3CB ARMC8 CEP70 RREB1 NRN1 TMEM14B BLOC1S5 SYCP2L IL20RB CEP63

Column: 8844261.f3.docx-14-ARHGAP30
Caption: Supplementary 3 Table S2: prediction results for hsa-miR-4443  Click here for additional data file
Genes (52): MAPK8 VXN PIRT TVP23C-CDRT4 TRIOBP CCDC121 CD96 GINS4 NEFL SH3BP2 DCUN1D5 PFKFB3 SH2D3C PKNOX2 STK32C ATP6V1C1 WASF2 APOBEC3C CERS1 PDHA1 PPME1 APOBEC3F GNPDA1 ARLN KCNB1 TGM2 NAA60 ATG16L1 MDM2 RIMS3 ZNF416 TXLNG DNAI2 LRRC25 HECTD4 HIF1AN CBX6 ZSCAN29 PCIF1 MMP11 CYP20A1 CALR GATAD2A KAT6A ZNF418 MOBP SUPT16H TLN2 PHC2 HIRIP3 SLC9A5 TGFA

Column: 8844261.f3.docx-15-P2RY8
Caption: Supplementary 3 Table S2: prediction results for hsa-miR-4443  Click here for additional data file
Genes (49): CXADR LDLRAD3 PLIN5 PNPLA2 ZDHHC18 E2F3 RMI1 FAM221B SDR9C7 MAP7D2 CCL15 HDGFL1 ZBTB39 RNF169 LRP6 FAM222B FOSL1 SMIM21 GOLGA6L1 SLC46A3 PCNT PSORS1C2 SLC9A5 ZNF829 CHRNA3 RASSF7 GATC CDC42SE1 ONECUT1 STPG1 DPPA3 IL1R1 ARHGEF15 WDR76 FKBP4 PREPL SLC25A15 DLG4 SLC27A4 NSUN7 ZNF540 ECE1 STXBP1 ATP6V1C2 PNOC STKLD1 LGALS9B MTA2 DRAXIN

Column: 8844261.f3.docx-15-NMNAT3
Caption: Supplementary 3 Table S2: prediction results for hsa-miR-4443  Click here for additional data file
Genes (52): TRPC1 RNF7 MBNL1 RNF13 WWTR1 ZIC1 U2SURP AADACL2 GPR87 PLSCR4 GRK7 CPB1 GPR171 RASA2 P2RY13 MED12L AADAC ATR TM4SF18 CPA3 ERICH6 P2RY1 SLC9A9 HLTF CLRN1 PLS1 CP DIPK2A PLSCR5 PLSCR2 COMMD2 P2RY14 XRN1 RAP2B PLOD2 CHST2 PLSCR1 TFDP2 TSC22D2 IGSF10 GK5 ANKUB1 TRIM42 EIF2A CLSTN2 SLC25A36 SUCNR1 GYG1 PXYLP1 ZIC4 SIAH2 TM4SF1

Column: 8844261.f3.docx-15-FAM160A1
Caption: Supplementary 3 Table S2: prediction results for hsa-miR-4443  Click here for additional data file
Genes (52): PAQR8 P2RY8 CCN4 HK1 PUM1 PPARGC1B P2RY1 GOLGA6L6 PAIP2B GIMAP1-GIMAP5 ATP2B2 BCKDK ZNF629 CMA1 GASK1B KRT73 CNP PPL ARL10 PTGIS BNIP2 CREBZF AMBRA1 PLAGL2 CTDSPL FAM222A RAB39A TRMT9B SPOUT1 NFIA LRRC59 MACO1 GOLGA6L1 TP53I11 MYO1A COA8 MON1A ALDH7A1 ATP7B CLEC3A HR NABP1 MTMR7 DEPDC5 ZNF664 WASHC4 MTF1 SYT2 GIMAP5 TRAPPC2 C6orf132 KLHL30

Column: 8844261.f3.docx-16-SRCRB4D
Caption: Supplementary 3 Table S2: prediction results for hsa-miR-4443  Click here for additional data file
Genes (51): DSG3 TTBK1 CDCA8 KRTAP10-1 MAZ GDF11 FAM53C LRRN4CL ACTR1A FMO2 GOLGA6L6 KBTBD2 THEM6 MT-ATP8 HCLS1 MAP1LC3C GSC2 PIK3C2B LGALS9C KLF6 MYO1F ARMC5 GATA1 MRPL30 ATP6V0A1 ERAL1 NECTIN4 BCAS4 ARHGAP30 PATZ1 EBI3 LARS2 MINDY1 ZBTB8B CDKL4 UBXN2B ASB16 HLA-DQA1 UROC1 C2orf15 ANKRD63 PRLR DCAKD OSCAR NCOR2 IL36RN DCXR NBPF12 ELMOD3 OR6V1 TMEM151A

Column: 8844261.f3.docx-16-ARHGEF26
Caption: Supplementary 3 Table S2: prediction results for hsa-miR-4443  Click here for additional data file
Genes (52): GINS2 SLC33A1 RSRC1 PHC3 FOXC2 GMPS B3GALNT1 KPNA4 MTHFSD SEC62 SLITRK3 MYNN FOXL1 IRF8 OTOL1 SMC4 LRRIQ4 SPTSSB SI GSE1 IFT80 MISO1 CCNL1 BCHE PPM1L EMC8 PDCD10 IQCJ LRRC31 MME ZBBX TRIM59 LEKR1 MECOM PLCH1 TIPARP SAMD7 LXN NMD3 RARRES1 SSR3 PRKCI KCNAB1 SHOX2 CIBAR2 GPR149 GPR160 GOLIM4 PTX3 IL12A VEPH1 FBXO31

Column: 8844261.f3.docx-16-PPP2R1B
Caption: Supplementary 3 Table S2: prediction results for hsa-miR-4443  Click here for additional data file
Genes (52): LTB4R2 ETFBKMT DBF4B STX17 MUC13 GOLGA7B MCHR1 MR1 HBP1 MRPS21 NACC2 SLAMF8 HDAC11 FGFBP3 CD74 ALDH18A1 IMPDH1 ATRNL1 RC3H1 SLC38A1 COPS2 WWOX PHF21A EPHB2 RORA CD34 XRCC3 M6PR UQCRQ P2RY2 PDE4B RAP1GAP2 TSNARE1 RXRB ARSA FGFR3 SRL CAMKK1 EPN2 ADAMTSL5 SSC4D C3orf70 ADIG PKIA TUBB APPBP2 VSTM2B STON2 TMOD2 DBT PCGF3 ZNF652

Column: 8844261.f3.docx-17-MAPK1
Caption: Supplementary 3 Table S2: prediction results for hsa-miR-4443  Click here for additional data file
Genes (50): NBPF11 NPR3 SYT7 CHAC1 HMGXB4 GRAP2 ACTMAP PRPF38A TRIM62 IRAK1 TMEM150A TBCEL TPP1 GLP1R KRTAP24-1 DMTN HILPDA GDAP1 CD27 HHIPL1 TRIM66 B4GALNT3 MYBBP1A BRSK2 DBN1 FXYD7 C1orf226 COL5A1 ALPG TMEM213 CYLC2 NAALADL2 ADAT3 CFAP410 NBPF1 PAQR8 SUV39H1 WNT4 CYP4A22 RXRB HPN MON1A TMEM184A C2CD4C LYNX1 PTGIS SYTL5 SLC5A10 ADPRHL1 SST

Column: 8844261.f3.docx-17-MAP1LC3B
Caption: Supplementary 3 Table S2: prediction results for hsa-miR-4443  Click here for additional data file
Genes (52): SLC7A5 ZC3H18 SPATA33 OR2T29 FANCA KLHDC4 OR2M4 OR2T10 FAM110C CDT1 RPL13 OR2T3 OR2T27 SPG7 ACSF3 CDK10 OR2M7 OR2T6 OR2T5 TRAPPC2L PIEZO1 PABPN1L OR2T7 SPATA2L OR14I1 TCF25 OR2T2 SNAI3 APRT ZNF672 ZNF276 ZCCHC14 OR2T1 CPNE7 DPEP1 LYPD8 JPH3 VPS9D1 LOC102724250 MC1R BANP ZNF692 CBFA2T3 CYBA ZNF778 ANKRD11 GALNS CTU2 OR2T34 RNF166 OR2T4 ZFPM1

Column: 8844261.f3.docx-17-FKBP4
Caption: Supplementary 3 Table S2: prediction results for hsa-miR-4443  Click here for additional data file
Genes (40): UPF3A PPARA MTCL3 KREMEN1 BBX POU3F3 KIF24 GREB1 MYBBP1A UBXN4 HSPA6 DUSP22 PCLO POTEF LEMD2 PRMT2 GTPBP1 AXIN1 NBPF4 CACUL1 CIAO1 LRFN4 ADCY1 ZNF436 SLC38A10 PREX2 BCL2L13 SPOCK2 CLIC6 NRP1 XIRP1 NANOGNB STXBP1 RBFOX2 SH2D4A ZNF33B RAB17 EDN2 GRSF1 LPO

Column: 8844261.f3.docx-18-CDV3
Caption: Supplementary 3 Table S2: prediction results for hsa-miR-4443  Click here for additional data file
Genes (50): PLCL1 SBK1 NTRK3 NKX6-3 CHST6 KCNE1 PRELP FCGRT XKR4 MAN2A2 DFFB HIVEP3 GPA33 SIX1 ZNF74 AMOTL1 C1QTNF9B SPRING1 PNPLA1 JPH2 ITPRIP MIIP ACKR4 MED24 NOCT CDH1 UQCRFS1 RARRES2 KRT73 POMGNT2 RPS6KL1 HOXC13 EEIG2 MFAP3 S100A16 ZNF625 ZNF33A RPL3L VSNL1 TP53I11 MRPL35 KIAA0930 RRP7A DDX56 RASA2 ISCU ERLIN2 SLC4A8 ACER2 FAM131B

Column: 8844261.f3.docx-18-SH3YL1
Caption: Supplementary 3 Table S2: prediction results for hsa-miR-4443  Click here for additional data file
Genes (52): TPO CYRIA ADAM17 HPCAL1 GEN1 CMPK2 SMC6 KCNF1 GRHL1 TRAPPC12 TRIB2 COLEC11 ACP1 ALKAL2 RRM2 MYT1L GDF7 GREB1 MYCN E2F6 PXDN RNF144A HS1BP3 RAD51AP2 CYS1 ASAP2 SDC1 PDIA6 NOL10 ROCK2 PUM2 WDR35 NBAS OSR1 KIDINS220 RSAD2 RHOB ADI1 ATP6V1C2 LPIN1 MBOAT2 MSGN1 VSNL1 TAF1B TMEM18 NT5C1B ODC1 RNASEH1 KCNS3 NTSR2 ALLC DDX1
